Paper: PMC6880221
Gene lists read by software from the paper's tables and supplementary files (Rummagene). Names were converted to human gene symbols, whatever the organism studied; row order is not kept.

Column: JMedLife-5-066.nxml--Marker
Caption: main immunophenotypic features that define B cell chronic lymphoproliferative diseases (Cheson) are summarized in **Table 1**  The main immunophenotypic featuresCD19CD20sIgCD5CD10CD11cCD22CD23CD25CD38CD79aCD103
Genes (7): CD19, CD22, CD38, CD5, FCER2, ITGAE, MME
